Paper: PMC9729116 (part 3 of 4)
Gene lists read by software from the paper's tables and supplementary files (Rummagene). Names were converted to human gene symbols, whatever the organism studied; row order is not kept.

Column: 41588_2022_1236_MOESM3_ESM.xlsx-table_S4b-Unnamed_7
Caption: mutation, spanning pontine (n = 27), thalamic (n = 20), lower brainstem (n = **1**)  Supplementary Tables 1–7
Genes (1596): SPATA3, CAPN9, TLE6, TRMT61A, LSM7, DNAI2, ADGRL3, FRMD4A, WNT7B, GGA1, ASAP1, ACTN4, RIN2, CDK6, WDR54, ADAMTS17, HSPA1B, YWHAZ, AHNAK, SAMD4B, FRMD4B, UMODL1, RAD51B, ENC1, STK4, IFI16, PRCD, JARID2, IQSEC1, MAD1L1, UBQLN4, TMPRSS5, CSRNP1, PTPRN2, ADGRL1, NFKBIA, B3GNT7, SCARA3, ZNF611, WNK2, DUSP8, SPRY4, ARL4C, VSTM2B, KLF13, BEGAIN, NANOS3, CDH20, PAG1, GBA2, NEDD4L, FRMD8, KCNS3, PTPRZ1, ACER2, CELF1, RHOB, MFSD12, USP1, PHC2, TLE4, C1orf21, NNMT, INHBA, CUBN, DZIP1, EPCIP, ZNF219, CLASRP, CLN8, SRP9, PTCH1, TMCC2, DAB2IP, TANC1, SUGP2, NXPH1, RNF212, BRWD1, PIMREG, SOX9, PLCH2, ANP32B, DNER, MAPT, FSD1L, CLU, NOP2, TSC22D1, SCARB2, NGDN, SMAD6, COQ8B, ELAVL4, E2F3, GPC6, POMT1, ITPR1, PYROXD2, HS1BP3, CFDP1, BCAR1, RTKN, PAX8, FBN3, PIK3R2, PGC, FAM181A, FAM20C, ATF3, EPHB2, CLDN11, ATP9B, BCAN, KCNQ1, HES4, ASTN2, NDUFV3, TRAPPC9, KIZ, NRIP1, MED12L, ARRB2, DGKG, CLASP2, C1orf174, PLXNA4, SEZ6L, POLN, CCDC102A, LAMA4, METTL21A, SPSB1, LFNG, HCN2, SMIM19, BAIAP2, MATN4, ERGIC1, FAM107A, USP2, TNK2, ANK2, GDF11, PNRC1, PDIA4, MRPL34, EBF4, RRBP1, NTRK2, IGSF9B, POFUT2, JPH4, ELK3, DNM2, PPP1R14C, LRMDA, TIMM13, BRSK1, DNAJB1, SLC12A2, ID2, MTCL1, TAFA5, DCC, TRPM8, OGFR, PBXIP1, SPARC, BIN1, ST6GAL1, GLI3, MMP14, PLB1, SIRT2, DDX10, RCAN1, QPCTL, MYT1L, GLDC, TMEM150A, NFKBIB, SLC8B1, COL4A2, NR6A1, ARMH3, HPCAL1, HAS2, MROH8, MAFK, ADPGK, SLC5A12, SLC12A4, ZNF714, MYO9B, DCAF8, SPTBN1, ZFAT, IFFO2, FZD3, PNMA2, NCOR2, PRDM16, NOL4, WASF2, PLPPR1, KCTD1, PCSK6, OCIAD2, AHDC1, CNTN1, USP24, SHKBP1, FGGY, PPL, PKM, MUC19, ATP2B1, SMARCA4, ITGB5, SERPINA3, RAB31, TMCC3, LINGO3, COL8A2, USP22, DIP2C, MAB21L2, CALM1, SHMT2, ABCA2, TCEA2, PPFIBP1, FIZ1, DCAF15, TMEM160, ADGRA1, CDC42SE1, PDGFRA, CSGALNACT1, ACSS1, AJAP1, DNAJB12, MMS19, TRUB2, MOB3B, SLC44A3, MMP17, NRP2, UBIAD1, FARP2, VAMP1, CRB2, ST3GAL5, SUMF1, POLR3H, ARMC12, TLE2, ZIM2, SLC6A6, PTPN14, PCBP3, DUSP1, BCAR3, HSPB1, TXNIP, GAS1, MYBBP1A, SCG2, CLEC16A, SLC1A2, GRIK5, SKI, MXRA7, CHST9, ARFGAP1, SERPINB9, VXN, C19orf44, PIK3C2B, JAG1, PHF19, CLIC4, DPM2, PRMT3, KIF12, PLEKHA7, SLC10A7, KAT2B, ARHGAP22, MAP1B, STARD13, KDM4C, TCF4, GPSM2, RUNX1, TRIO, GUCY1A2, CORO1C, AP1B1, CRIP1, MT2A, KCNN3, HGF, HMGA2, AP2S1, ARHGAP20, SH3RF3, PIP4K2A, NHLRC2, SNX5, A3GALT2, SIRPA, DBNL, PCDH15, OTOS, NECTIN2, CSE1L, GSX1, UGDH, GARNL3, BCAS1, MSI1, NSMF, HS6ST1, MYDGF, CTNNA1, BICD2, TIMM44, TOR1B, CBX4, PODXL, EPOR, ZFP36, PRAG1, ASS1, STK10, SALL3, CAMSAP2, UPP1, GHRHR, SOCS3, TP53, ADHFE1, PLEC, RTN3, C4orf51, EHD1, ELFN2, AFAP1, KCNMA1, CADM4, LRIG1, VSIG10L, TUBB4A, CSPG5, TIMP4, WBP2, GRM7, ELFN1, LRP12, MAP4K5, HMGA1, NCAM2, ALPK3, MDGA2, GHRH, CROCC, PHKG1, PARP1, SPOCD1, VASN, CD44, IDH2, PIEZO1, NTN1, RDH13, DNM3, VASH1, PACRG, MYO1E, AQP1, MAP4K4, HSPA13, DSCAM, NF2, DDHD2, ABR, LZTS1, SH3GL2, CHIT1, TYRO3, ST3GAL6, PSAP, PLP1, TSPAN5, SCO2, LMF1, MRPL58, SPRED3, DMTN, GALNT15, CSPG4, LRRC4C, IQUB, NES, EXTL1, FGFR3, AKNA, HHAT, GPD1, MAFA, C1orf198, CFAP61, GAB1, GATD1, CLVS1, NIBAN2, ADAM29, NAMPT, DMPK, NFIX, ILF3, OBSL1, TCF7L2, ARID5A, CTIF, UBE2S, RGR, DNM1, TOMM40, CNIH3, CHST11, PGLS, HIF3A, CHIA, FAM163B, PLEKHJ1, B9D1, ADAT3, TMEM72, CDC14B, FGD2, RTN4, CCDC13, MTSS1, MYT1, EMP1, PDE7A, F3, PLXND1, GFRA1, ATAD2, RPS6KA1, ADGRB1, MYH14, BRINP1, BAG3, CDK18, TRAPPC12, CACUL1, CUEDC1, ZNF8, PLCB1, ZNF775, HSPB2, ST8SIA5, GADD45B, PARD3, BEST3, RBP1, HDAC4, ALDH3B1, TTLL11, FAM222B, AKAP11, IQCJ-SCHIP1, CPNE2, MAPKAPK2, PDLIM4, SPATA13, MRPL4, POP1, MFGE8, SLCO4A1, TCEA3, FBRSL1, PRLHR, ZNF595, SH3BP1, PTDSS1, COL22A1, APBA1, HTRA1, GRINA, PAQR4, DPYSL5, METRN, TMEM53, CSF1, MEST, EGFLAM, PID1, PPIF, LRRC8A, P2RX7, DSEL, TPRG1L, SCARB1, TIMP3, NETO1, TACC2, VMP1, ADARB1, LTBP3, OPTC, FGF1, DIPK1C, COPE, SHC4, SERPINH1, KIAA0232, ATP2B2, GLIS3, RFX4, PTTG1IP, VEGFA, MAP3K1, KANK1, EGR3, HSP90AA1, IWS1, SYNM, PI4K2B, POLD4, PLCD1, ARHGEF19, CDH2, HIP1, DIP2A, CDK9, TMEM178B, PXYLP1, XRCC3, HIVEP3, LBX2, PFKP, DNAJC14, CDC37, TMEM9, MORC3, RASGRP2, MRTFA, PCNX2, MYADM, POLR2F, RGS20, GATM, TFEB, IGF1R, KCNC3, ATP6V1B2, EEF1D, ELAVL2, DOCK7, TRNP1, BPNT2, MKRN2, PRKAR1A, B4GALNT4, PLCB4, PRXL2A, CSNK1A1L, LRP1, MYCN, STN1, SMOC1, SHROOM2, LMNB1, CAMK2D, CDKN1A, MCPH1, FERMT1, PLEKHB1, CIRBP, EGFR, NCOA6, KCTD5, XYLT1, SART1, MAN1C1, ZHX2, ADAM33, CSMD1, ALDH1L1, ABAT, FDPS, S100A2, IRS1, PANK4, MVB12B, TMEM263, EEF1A2, RASD1, UGT8, GPR37L1, HSF1, EPAS1, CHST15, SMOX, PLPP3, KDM4B, SOX13, TLCD3B, ST3GAL1, COL4A1, RRM2, ZNF428, CFAP95, SORBS1, STX8, CD180, SHD, FZR1, LDLR, ROM1, CA10, SSPN, MSI2, MFNG, NRCAM, AKIP1, KCNH8, ME3, HROB, CD59, TTC7A, PLAT, AKAP13, SPARCL1, POU2F2, RBM38, PPARGC1A, CAV1, ELOVL6, SGCA, LSAMP, PGM2L1, TRAPPC3, GPR61, DACT3, TMPRSS9, FSTL1, CTBP2, MOBP, STOX2, SLC24A3, EVI5L, ZNF488, COL2A1, H2AC6, DTX4, ENO1, S1PR1, ELMO1, MED9, LETM2, SORL1, HSPA1A, FBXO7, RHBDF1, SLC25A18, KAZN, GTPBP1, TOM1L2, GPHN, AK1, KCNQ2, CLDND2, PRKCH, JADE1, DDAH1, HOXA6, SUB1, TMX4, KLHL29, CELSR2, GAST, CRMP1, DUSP7, SRSF6, ARHGEF10L, MAGED1, SLC9A1, DCTN2, PLA2G6, FGF14, ULK1, IGF2BP2, WDR31, ENTREP1, RALGDS, SLC29A1, CHRM3, LOXL2, SPIDR, CAMTA1, MAGI1, TRERF1, KHSRP, ZNF462, PHACTR3, BLOC1S4, NUFIP1, SEMA4D, C12orf76, TDRD7, LBH, MCF2L, FAT4, NOVA1, FHAD1, GALNT13, DENND1A, ZNF43, POLR3GL, LRRTM3, LIPE, BEST1, TTI2, PXN, VAV2, SEMA7A, PIGP, NT5DC2, COLGALT2, HAUS8, PDE2A, RETREG1, ZBTB7B, RNF144A, PREX1, LITAF, PTGDR2, ZBTB43, LCNL1, SMIM20, NTRK3, RGS12, CTNND2, PGAP1, DPYSL3, PTGR3, RGMB, SMAD3, NIM1K, CP, MIDEAS, DGKZ, ZC3H4, NYAP1, RAB33A, RUNDC3A, SDK2, RPE65, GRIA4, INF2, REX1BD, CLIP2, DUSP6, ANXA2, HRH1, TCTN1, SMPD3, FAM120B, STK40, ZSWIM4, GNG7, CCNE1, FAM178B, CPEB4, VGF, STMN4, LIMK1, PEDS1, SLC39A11, PTPRD, PLCD3, GDNF, AGBL1, KIFC3, ARAP3, PFKFB3, BICRA, PRKCE, TMEM108, DAND5, APCDD1, RASSF2, SLC16A7, ZFP30, TSPAN15, SOD3, LYST, LSS, SHROOM4, RARA, ARHGEF26, FBLN5, GLUL, NOP56, CBX8, GABBR2, LPIN1, SFR1, CDK5R2, LRRTM2, GAD1, NOS1AP, TNFRSF21, RASGEF1C, ETS2, DMAC2L, SLC6A9, FOXO6, ARHGAP31, PDE4D, SLC4A7, MT1X, INKA2, FGFR1, SPRY2, ZNF395, MAGI2, NCKAP5, CORO7, COL9A2, SLC35F1, ARHGAP33, MADCAM1, COL9A3, PMP2, SLC28A1, TAB1, NAV2, CDC25B, TMEM163, CAPN2, PAX5, FADS2, RAP1GAP, BMP7, AIF1L, ATCAY, ETS1, RAD23A, NKX2-2, KCNK9, ZNF704, INTS8, SNTG1, TRAF4, NRXN2, LRRC23, ARL6IP6, TIAM1, TRIM9, NSMAF, BMPER, SACK1D, BTBD16, ATRNL1, SYT11, FZD8, PTBP1, INPP5A, JPT1, SEMA6D, ST18, TBC1D14, CTNND1, CREB5, FXYD6, ERBB3, EEPD1, PPM1D, ZNF516, CDK2AP1, TMEFF2, SGMS1, HDAC11, BBIP1, ZBTB16, HEMGN, ATXN10, B4GALT6, DLG1, ADAMTSL2, ABCA4, GALR1, NACAD, MAMLD1, AGFG1, GPR176, CSRP1, ASCL1, ALDH1A2, ZNF343, MXI1, CD2BP2, ZBTB8B, PDP1, RPL15, FDFT1, OPCML, SPTLC3, PRKG1, TEAD1, EPN2, LAPTM5, PLEKHH2, HILPDA, DOCK6, GNAO1, TMIGD2, UBE3D, FAM89A, MID1IP1, BTBD9, FBL, IBTK, VPS37B, NLGN4X, PTPRG, TNFRSF1A, WWP2, FA2H, MCAM, C1orf87, CDK4, AHNAK2, GFAP, KIAA0930, COA1, GPM6A, CCDC80, TRAPPC10, SRC, NOTCH1, OLIG1, CDX1, RCOR2, UBTD1, AGAP1, RIMS2, ARHGEF17, PPP2R3B, KLHL21, CREM, SCEL, MMP2, SMCO4, ATG16L2, AKT1, COL5A3, LMTK1, RAI1, PKD1L1, LSM14B, TGIF1, TEX44, ZMYM2, CNPY2, SLIT1, CACNA1G, SLC38A9, SYNE3, MYO16, FGF12, TMTC4, PHLDA1, KNDC1, RPL13, MTCL2, LIMD1, TNFRSF19, HTR4, ZNF568, ICOSLG, GRK5, SMARCA2, C1QL1, SORCS3, CERCAM, NRBF2, TRPV2, NR1D2, PEX16, ACSL6, HMGN1, GRID2, TBC1D12, LRRC4B, THEM6, BRINP3, BOD1, ZNF618, PPP1R3C, TRIB2, SH2B3, CIDEC, SATB1, IRAK2, ELN, LMTK3, EHHADH, STX10, DCLK1, CNOT12, LRP5, SYN3, CLTA, HECW1, KBTBD11, LRRC75B, FOXJ1, WNT7A, EIF2B5, TACC1, TAGLN2, TMEM210, SLC16A9, NFIB, TVP23C-CDRT4, PPP1R16B, STXBP1, PLXNB1, ARHGAP23, MATR3, MYCBP2, PIGV, COL18A1, KCNIP2, KIF26B, RAPGEF1, FRMD5, VIM, ANGPTL2, TOX, NR4A1, ISG20, CHD7, LMO3, VANGL2, SULF2, ARK2C, MTHFD2, BRD4, TMEM95, KLF11, NETO2, FAM184A, SOX4, CRIP2, NAV1, PYGB, SOX6, NEU4, PCDH1, PDE4B, MAPRE2, SND1, MRPS18A, ZNF469, PPIB, PDZD2, NKD1, SESN3, MYRF, EDIL3, CHST3, ATP1A2, EPHX2, CCNE2, BRME1, KCNA10, ZNF536, POLR1A, MEX3A, KHDRBS3, TRAF3IP2, UST, RAP1A, FOS, DAB1, TUB, LRRN1, DGCR2, SLITRK1, ID3, PLXNA2, TNS3, RTBDN, GBX2, ACCSL, NTNG2, UNC5B, DDX59, AQP4, RND2, SLC29A3, SOX12, EPB41L2, PSMG4, MORC2, ADORA1, MBP, MYC, TMBIM1, ATP1B2, TNXB, ETV5, CCDC88A, ZNF697, ST8SIA1, DPYSL2, PIN1, MAGEF1, LIMS2, SDC4, ZNF423, ARHGEF2, CBLN1, ZCCHC3, KCNA2, MEX3B, VTI1A, ADAMTS9, SYNDIG1, CRTAC1, EEIG1, LMNA, SLC44A1, ZCCHC24, GRAMD4, NOX3, KLHL25, THOP1, ATP13A5, HDAC5, RXRA, TNRC6C, HEPACAM, TJAP1, WWP1, BABAM2, MBOAT7, SLC41A2, EFEMP1, DKK3, ARC, PTPRE, ECE1, PDE4DIP, NFATC2, COL11A1, GRIA2, LINGO1, OLIG2, NDRG4, MTAP, SYNPO2L, DHX15, PRMT2, LYPD1, PTPRB, PLCG1, LAMA2, NRG2, CFAP20, PDE4A, ZFP36L1, ATF5, TRAM2, GALNT2, ALCAM, MYOF, GPR162, PEMT, ITPKB, DNMT1, PARD3B, GMPPA, CHST12, S100A10, S100B, S100A6, MTCL3, RAD9A, CLEC11A, PHYHIPL, WWTR1, ACOT11, GASK1A, PKIA, SUFU, NRP1, LEMD1, EXTL3, STUM, CRISPLD1, ACTN1, GAS2L1, RASL12, GNAS, GRIK4, NOL4L, LTBP1, SLC27A1, XKR4, CMTM5, HEY1, FGF9, TAGLN3, OAT, ACO2, DAZAP1, MEGF11, BTG2, PHYHIP, SPATA6, PCDH8, LDLRAD4, WSCD1, FLRT3, RERE, DOP1B, RCN1, CELF2, TYSND1, RAB3A, ARRDC4, PLEKHA6, IGSF21, FBXL15, PCDH17, PSMB3, SRRT, ABLIM1, EXD3, LARGE1, ARHGAP39, CENPM, SHC1, STAT4, BCL9, BOC, NUAK2, ZMIZ1, DHRS12, BTBD19, HSPA12A, CHST8, MGLL, ATP6V1E2, CHI3L2, HUNK, SELENON, LPAR4, ISOC2, NLGN1, BRSK2, GTF2IRD1, ZFAND5, PITPNC1, ZMYND8, ZNF653, PSEN2, JAKMIP2, CRACDL, SDC3, LRRN2, SNAP25, PANK2, ABI2, CYP26B1, PCDHGB3, PPM1L, POMT2, TBC1D31, GLI4, TMEM258, CCDC24, MTHFR, TTYH1, MYEOV, PLPP7, TRA2B, IQCE, MFHAS1, STAT6, EGR2, MTURN, HEY2, BDH1, AFAP1L2, FAM135B, SGK1, NADK2, FLNC, CSNK1G3, SPSB4, MYPN, DPP6, ARHGAP35, SNAP91, RGMA, TUBA1A, SH3PXD2A, TSPAN14, ACBD6, GNGT2, MYO10, ANXA1, ARHGEF4, CNP, CACNG4, MGAT5, CCNG2, ADCK1, TNS2, DSCAML1, CYTH1, DHRS3, LIN7B, HES6, TSHZ3, OXR1, FOSL2, ASAP3, ARPP21, HOXB2, B3GAT1, PSD, FAM167A, CADPS, NXPH3, EYA1, PRODH, ECM2, PRCP, ZNF24, IFNAR1, PSD3, CHD2, TVP23A, RBM19, FMNL3, SPRY1, PTPRS, RPS19BP1, DLGAP1, GRIK3, MAP1A, LRP8, VWA8, BCL11B, PMEPA1, SLC38A1, IER3, TNKS, ADCY1, GRIK2, CDKN2C, PCM1, ZBTB7A, BBOX1, GPNMB, BHLHE40, REV3L, ABHD2, JUN, FABP7, MAML2, FUZ, TTLL4, NFASC, ZNF804A, SAP30BP, INTS11, APOC1, GGA3, AOPEP, LMX1A, HDAC1, BACE2, PIAS3, JOSD2, AGO2, URM1, RASA3, FGD3, TRIM65, ALLC, SIPA1L3, SKIC8, CDK5RAP2, OAZ1, SLC1A1, RPTOR, CASP9, MTX1, PHYHD1, PRIMA1, QKI, SNX1, EMILIN2, SF3B2, SH3BP2, ARL6IP5, FLNA, SATB2, DOT1L, RASSF4, LGALS1, SHC3, PLPP4, ZC3H12A, CADM2, SAMD4A, FAM110A, DLG5, SH3PXD2B, SLN, CSMD3, DLGAP2, CYRIB, PLTP, LRP4, RALGPS1, NODAL, SLC3A2, KCNH2, NKAIN4, SALL1, GPR39, PLEKHA2, SLITRK3, ADM, GRID1, PRR5L, SDCCAG8, PKNOX2, FGFR2, XIRP1, UNC5C, ANKRD55, BMP8B, CYRIA, MMP16, IER5, CDC7, KIAA1614, LHFPL3, THRA, SPECC1, SHANK2, MTHFD1L, ITGBL1, MPND, SPEG, ITPRIP, LAMA5, YBX3, COL20A1, CXCL12, GLIPR2, SAMD13, IER5L, SEC11C, LTO1, HES1, SLC1A3, FIP1L1, C5orf15, AP3M2, ID1, ABTB2, FAM174B, LIFR, KCND3, LPGAT1, TTC7B, ACKR3, GSN, CDIP1, ARID1A, PHF21A, POLR1E, RRM2B, BAMBI, UBALD2, SLC39A14, TMEM94, HSD17B12, NFKB2, SSBP3, KCTD14, MYBPHL, RASGEF1A, FYN, SQLE, MATN1, TTYH3, ZNF548, CCND2, INTS9, SLAIN1, ZNF675, PRKCQ, SNCB, AMOTL2, ZNF667, SLC22A23, TMEM200C, C14orf132, TNR, VAC14, SLC30A10, SLC2A13, GNAZ, DPF1, EML1, KIRREL3, DOCK10, KCNIP3, SERPINE2, SOBP, IL1RAP, EPHA5, GPC1, APBA2, PTK2, MACROD1, CCDC9, KCNF1, TRIB1, SIAH2, ADGRB3, CAMK2G, BASP1, C19orf81, ADSS1, VGLL4, POLD2, DGKI, ZNF276, GRIN2C, RAB11A, PLLP, C11orf96, MORF4L1, WDR81, MRGPRF, MYO1F, NBAS, PKHD1, APC, ADCY2, MICALL1, SLC8A2, IGF2BP3, CDK5R1, PDXK, YOD1, FHIT, NINJ1, PIP5KL1, XKR6, NALF1, LRRTM1, DENND2B, TREX1, TNC, KLF9, EPHA7, HDGFL2, KATNIP, PRKCA, NTM, PALM2AKAP2, CDC42BPA, SLC8A1, ZNF93, MICALL2, DUSP4

Column: 41588_2022_1236_MOESM3_ESM.xlsx-table_S4b-Unnamed_8
Caption: mutation, spanning pontine (n = 27), thalamic (n = 20), lower brainstem (n = **1**)  Supplementary Tables 1–7
Genes (1589): ILF3, VGF, C1orf198, NR4A1, NOL4L, NDRG4, PLA2G6, JARID2, GBA2, NAV1, ACTN1, AHDC1, GPR176, FZR1, SH3BP2, CFAP20, FOSL2, BBOX1, B4GALNT4, MRGPRF, SLC8A1, ACO2, LRIG1, OTOS, SAMD13, CCNE1, PCDH1, WBP2, HRH1, CFDP1, FMNL3, CHST9, ELAVL4, CFAP95, GPR37L1, TOR1B, DAND5, DHX15, SHD, ZNF667, CDH20, SESN3, LCNL1, HIP1, HEMGN, ADCK1, LMX1A, SNX1, GLI3, HROB, SYT11, SHROOM4, MORC3, NTRK2, IGF1R, MYBPHL, FGF12, SORCS3, S1PR1, SLC44A3, DDAH1, B3GNT7, USP22, ATG16L2, IGSF9B, PARD3B, BABAM2, DCAF8, LTBP1, PAG1, TRAPPC3, GADD45B, GUCY1A2, PPFIBP1, ANKRD55, WNT7A, SNCB, DNAJB1, TMEM258, RCN1, ZNF697, TCTN1, SLC8B1, HCN2, SLC28A1, ITPRIP, SQLE, CADM2, MYT1L, THOP1, PKIA, ZNF548, DPYSL3, DPP6, LIPE, RGS12, FXYD6, AKAP11, ECM2, XYLT1, GLIPR2, SERPINA3, SPOCD1, NANOS3, ADSS1, POLD2, SPARCL1, SOCS3, CDK18, FAM135B, CD59, TRIB2, KIFC3, APBA2, TEX44, CP, SOX6, GRAMD4, MID1IP1, AHNAK, ABR, SRP9, CSPG5, PDE4D, CYRIA, LYST, ELN, TTC7A, PRR5L, TRAPPC10, FBN3, FGGY, SDC4, DDX59, RHOB, SH3PXD2A, SH2B3, POMT1, SERPINE2, JPT1, LYPD1, XKR4, GALNT15, KLHL21, SLC41A2, ZFP30, MATN1, PPM1L, SUMF1, NFATC2, INHBA, POLR3H, ITPR1, FA2H, PHKG1, BRINP3, INKA2, ZMIZ1, PLCB1, ZFP36, TTLL4, THRA, HEY2, MBP, MAN1C1, FBRSL1, TRA2B, MICALL2, RASGEF1A, CENPM, MFGE8, LGALS1, RGMB, PKM, DUSP8, PFKP, PRXL2A, ATF5, XRCC3, TJAP1, TNC, SOX12, IQUB, CDK5RAP2, KCNK9, LAMA4, IFI16, MAGED1, PLP1, RAP1A, RTKN, TRAPPC9, SLC39A11, PRMT3, ADGRL1, PBXIP1, ATP2B1, DPYSL2, CTXND1, DSCAML1, P2RX7, ABI2, SPEG, PAX5, GPC6, ATP6V1E2, ZNF516, DNM3, NINJ1, NIM1K, DCC, RASSF2, PIEZO1, BDH1, EBF4, JUN, TMTC4, MSI1, COL8A2, FAM20C, INTS11, PREX1, SMAD3, TLE6, LMTK1, STX10, SEC11C, NBAS, PRMT2, MEX3B, ARHGEF17, DACT3, PODXL, ASTN2, PCDHGB3, RNF144A, VAMP1, GMPPA, SLC44A1, SLN, CSNK1G3, SLITRK3, CUBN, NRP2, TMPRSS5, SAMD4A, TNFRSF1A, ARHGEF4, GALNT2, TOMM40, SCEL, ALLC, GRID2, VWA8, INPP5A, BEST1, ISG20, UGT8, PPIF, SLC12A4, TMPRSS9, BAMBI, NFKBIA, PSD3, EPCIP, SEMA4D, CDK5R2, SLC10A7, SMIM19, SATB1, CNTN1, CBX8, CCDC80, SEMA7A, ISOC2, ARID5A, FGFR2, ATXN10, PSD, CDC14B, FAM89A, GNAO1, CEP295NL, GHRH, TFEB, PPP2R3B, PPP1R14C, GASK1A, ANGPTL2, PDE4DIP, ZC3H12A, NFKB2, DTX4, CORO7, TP53, ANP32B, CSPG4, LAMA5, TNR, TRNP1, TVP23C-CDRT4, CRB2, NFASC, DUSP7, TMBIM1, LDLR, ST8SIA1, BTG2, NRG2, HTRA1, RFX4, SHROOM2, FHIT, RPL13, GPHN, PLCB4, H2AC6, SCG2, MAB21L2, SPARC, CSGALNACT1, PANK4, PEMT, SALL1, IRAK2, MFSD12, STK10, GHRHR, PLEKHH2, TTI2, POLR2F, CHST8, WNK2, MYADM, TMEM108, MAFK, SEMA6D, LOXL2, COL20A1, SPIDR, ADAM33, PGLS, TRMT61A, C1orf21, MORF4L1, ZNF714, CLU, QPCTL, GSN, YOD1, MACROD1, ARL6IP5, AJAP1, VASH1, TANC1, LIMK1, PRCD, TNRC6C, DAB1, NCOA6, GDF11, PRR36, KNDC1, ZBTB16, HIVEP3, PHLDA1, JAG1, SSBP3, GPM6A, VAV2, GPR39, TACC2, GAD1, KIAA1614, CHRM3, MYEOV, HILPDA, MAMLD1, FLNA, NEU4, LHFPL3, PTGR3, CELF2, TAGLN2, CDKN2C, DOCK7, PITPNC1, METRN, PRKCQ, ATP6V1B2, CAPN9, PTPRG, KATNIP, SOBP, TIMP4, PIAS3, RBM38, SND1, C12orf76, NIBAN2, ZNF395, VTI1A, ENTREP1, MRPL34, TGIF1, RAB33A, GLIS3, CDC25B, ID2, AGFG1, ELFN1, DUSP6, TRAF3IP2, CDC7, RAB11A, WSCD1, DOP1B, SMARCA4, ST18, COQ8B, BRME1, BMPER, COL22A1, FGF1, MFNG, GRIK2, LAPTM5, ZNF536, CTNND1, GRIN2C, IER3, FAM222B, ZNF43, TLCD3B, NR6A1, ST3GAL1, NRIP1, ADCY1, PLEC, VANGL2, LPGAT1, FIZ1, AP1B1, NETO2, NSMF, MOBP, SACK1D, TMCC2, GAS2L1, XIRP1, ZNF343, PMEPA1, RAD9A, BCL11B, STARD13, MYH14, FSD1L, RPTOR, POP1, SOX9, CUEDC1, TRIO, LRRC4C, FDFT1, COPE, CDX1, ADAMTS9, SHC4, PLXNA4, RASGEF1C, FAM163B, MTCL1, QKI, SPATA13, CSNK1A1L, PPM1D, MMP2, CLIP2, PLAT, MXRA7, B3GAT1, IER5L, FAM120B, STXBP1, PRLHR, INTS8, MTX1, SLC30A10, FOS, SLC9A1, ZIM2, MARCHF10, VSTM2B, MYOF, CERCAM, PLEKHJ1, C19orf44, PCNX2, PACRG, FLNC, ATCAY, TOM1L2, GRIA4, FGF14, CELSR2, ZSWIM4, CORO1C, FAT4, TAFA5, ZNF219, IGF2BP2, GRID1, MGAT5, EGFLAM, LMTK3, COL4A2, ALDH1A2, FRMD5, SDC3, LRRTM2, NAV2, NR1D2, CACNG4, NOL4, ARRDC4, PTPRN2, PGM2L1, TAB1, KIAA0930, MCAM, TMEM163, PIP4K2A, PPP1R3C, SLC25A18, ECE1, ARHGEF2, PLXNA2, FYN, PHC2, HAS2, PTPN14, RRM2B, CNPY2, STAT6, FBXO7, COL5A3, MCF2L, TNS3, EMILIN2, GFRA1, BRSK1, SLC2A13, MGLL, CCDC102A, CDC42BPA, ID1, CDIP1, ZMYM2, GPR61, OBSL1, NACAD, NRP1, COA1, UNC5B, SOD3, GPNMB, FAM107A, SLCO4A1, KCND3, SART1, ABCA2, TNKS, EPHA7, NRXN2, VEGFA, PIGV, ARMC12, PMP2, RTN4, HS1BP3, ARAP3, PDE7A, NDUFV3, PDXK, SHC3, TMEM160, HSF1, TNK2, TMEM178B, CALM1, TCF4, PTK2, NTM, ATP1B2, DDX10, HSPA12A, TMEM210, HSPA13, CTIF, COLGALT2, KCNIP3, MYO16, OLIG1, PIGP, BPNT2, SULF2, GABBR2, EGR3, FADS2, DNM2, PDE4B, CADPS, GPD1, WWTR1, BTBD19, AIF1L, EGR2, NOS1AP, PRKCA, LAMA2, KHSRP, SPATA3, RPS19BP1, AKIP1, APBA1, AFAP1, TLE4, FOXO6, PLPP4, RPE65, TRAF4, POLN, CLASRP, NCAM2, SPSB4, KCNA2, EXTL3, RARA, TMCC3, UGDH, ADGRB3, ARL4C, UBIAD1, NOVA1, S100A10, CREB5, ETV5, SCARB1, HTR4, DOCK10, CNOT12, NFKBIB, HPCAL1, BOD1, CCDC13, PLXNB1, AKAP13, ACSL6, TRAPPC12, PDP1, CHIA, IFFO2, IRS1, TUBB4A, ADAM29, SLC4A7, SNAP91, BMP7, DBNL, PLEKHA6, SLC35F1, IFNAR1, SMPD3, SNAP25, SLC16A7, ULK1, MXI1, LRRC8A, OXR1, SRC, PDZD2, MYC, RASGRP2, AP3M2, KCTD14, NOX3, DNAJC14, LSM7, LRRN1, TMEM95, RCOR2, FZD3, GRIK5, ME3, EEF1D, CAMK2D, MAP1B, ZNF24, RPL15, RAD23A, BLOC1S4, E2F3, PIN1, ITPKB, NES, FZD8, RRBP1, PDE4A, DGKZ, RASA3, GTF2IRD1, YWHAZ, NFIX, METTL21A, DIP2C, HDAC4, COL9A2, BCAS1, CXCL12, CLN8, ADGRL3, SALL3, ARHGAP33, BICRA, RHBDF1, CHD2, COL4A1, RPS6KA1, ABLIM1, KLHL29, DUSP4, EXTL1, MROH8, RDH13, MVB12B, UPP1, CLTA, CSMD1, CPNE2, PIK3C2B, KLF11, IGF2BP3, SLAIN1, SPTLC3, AKNA, ELFN2, SAP30BP, PTPRS, OCIAD2, CDK5R1, SYNPO2L, MYO9B, SAMD4B, KCNN3, TBC1D14, TSPAN15, FAM181A, FDPS, AKT1, NODAL, NKAIN4, KCTD1, TNFRSF19, BRINP1, MED9, HSD17B12, WDR81, ABAT, TVP23A, WASF2, WWP2, PHACTR3, LMO3, SMOC1, GPSM2, C1orf174, ST8SIA5, PLTP, CRACDL, GARNL3, ADGRA1, C8orf90, BAIAP2, INF2, RTP5, GNAS, GSX1, PARP1, KIF26B, PRODH, DNM1, MAML2, EPN2, DIP2A, WWP1, DLG1, KCTD5, CLIC4, DLGAP2, C1orf87, TRAM2, OAZ1, NADK2, PRIMA1, ARC, TREX1, CSRP1, MMS19, CACNA1G, PLCD3, C1QL1, NEDD4L, FGD2, TMEM72, HMGA2, FRMD8, MTCL3, HEPACAM, EPOR, STN1, MYRF, SEPTIN7, NOP2, SPRY4, KCNA10, NECTIN2, ROM1, GRIK4, LFNG, APCDD1, THEM6, PSAP, VMP1, CDK2AP1, ARK2C, ELAVL2, CCDC9, TOX, TBC1D31, PANK2, TACC1, DGKG, NALF1, GLI4, PHF21A, DUSP1, PLCH2, EMP1, RALGPS1, CSE1L, SHKBP1, MAP1A, C11orf96, ZNF804A, SYNM, KIF12, ARHGEF10L, LSS, AQP4, AP2S1, ZNF611, ZBTB8B, ASAP3, SPECC1, MTCL2, CHIT1, HS6ST1, MYO1F, TSPAN5, ASAP1, DCTN2, DOT1L, CHST11, CELF1, PLEKHA2, ADORA1, CCNE2, CTNNA1, MAP4K4, PPP1R16B, BMP8B, SMAD6, TTLL11, PDE2A, FAM110A, RNF212, PCSK6, ABCA4, SPRY2, SUB1, SATB2, CBX4, RTN3, CRTAC1, DLGAP1, BIN1, SDK2, PLPP7, TMEM200C, MIDEAS, ZBTB7B, ARHGAP35, TNXB, CBLN1, PRDM16, GNG7, DNMT1, FARP2, COL2A1, PYROXD2, CLASP2, ZNF428, LRRC75B, STMN4, CYRIB, CAMK2G, NUFIP1, MTHFD2, DHRS3, ZNF93, EHHADH, ARHGAP39, INTS9, RBP1, ARHGAP20, FBLN5, DMAC2L, IQSEC1, HOXA6, SLIT1, FBL, FRMD4A, LRP5, NCKAP5, GLDC, SEZ6L, MKRN2, NSMAF, EEF1A2, CADM4, CCDC88A, NKX2-2, DDHD2, VPS37B, ALPK3, FAM174B, DPYSL5, MRPS18A, LINGO1, DCLK1, YBX3, KIRREL3, UMODL1, BAG3, UST, UBQLN4, DZIP1, MAFA, EXD3, TIMM13, OLIG2, TCF7L2, NTNG2, ZNF423, FGFR1, DPF1, WDR31, TSHZ3, ITGB5, MAP3K1, SORBS1, TRPV2, SERPINH1, ADM, LIN7B, GTPBP1, SLC29A1, SFR1, KAZN, SLC5A12, PLXND1, NAMPT, PKHD1, FBXL15, MYCBP2, MAGI2, CHST15, MRPL58, STK40, LBX2, TRERF1, PLPP3, SHANK2, SPRY1, SH3BP1, SIPA1L3, GRK5, NUAK2, KLHL25, MTURN, RGMA, PIMREG, ASS1, PTPRE, IL1RAP, TMIGD2, A3GALT2, NGDN, S100A2, LZTS1, TMEM94, SLC38A9, KBTBD11, LMNB1, STK4, CYP26B1, MYDGF, MT1X, NFIB, KCNS3, HDAC11, LMNA, SGK1, TMEM53, REV3L, EHD1, ATP1A2, ZFAT, MAP4K5, LETM2, ZNF704, MATN4, RERE, TAGLN3, BICD2, ARFGAP1, ZC3H4, ARHGAP31, FABP7, FAM178B, CTNND2, ZCCHC24, SUGP2, CASP9, ALDH3B1, DAB2IP, PLCG1, SUFU, ABTB2, BCAR3, MISP3, IWS1, KCNH8, PDIA4, LEMD1, PARD3, PRKCH, ELK3, SLC1A3, HES4, URM1, HHAT, BTBD16, SH3RF3, LRP4, MT2A, SH3GL2, CDK9, B4GALT6, MARCHF1, PKD1L1, MEGF11, CMTM5, PLCD1, ZNF462, IGSF21, NRCAM, USP1, ANXA1, DLG5, RAI1, UBALD2, KCNMA1, TYSND1, ARPP21, CAV1, ADPGK, GRINA, JOSD2, DAZAP1, STX8, RASSF4, UNC5C, GATM, EFEMP1, CD180, RASD1, GAST, CREM, LSAMP, EPHA5, GGA1, MYO1E, HSPA1B, GNGT2, BBIP1, HEY1, FGF9, KLF9, RIMS2, ACTN4, COL9A3, DSCAM, PID1, CTBP2, CCND2, CLEC16A, LPAR4, CHD7, BCL9, ARID1A, LSM14B, TMEM9, CIRBP, NNMT, TTYH3, POLR1E, ADHFE1, POFUT2, LTO1, BRD4, APOC1, ID3, SRRT, POLR1A, SGMS1, PI4K2B, EYA1, ICOSLG, RBM19, VSIG10L, MUC19, MAGEF1, TNS2, ZNF276, PDGFRA, RAB3A, GPC1, FRMD4B, SMCO4, ST3GAL6, PTBP1, LRRC23, KANK1, EEIG1, ABHD2, KCNQ2, REX1BD, RAP1GAP, TSC22D1, ADAT3, BEST3, TRIM9, EDIL3, SLC12A2, DPM2, GRM7, ADAMTSL2, ZNF618, RAPGEF1, SYNE3, RAB31, UBTD1, DMPK, HDAC1, FSTL1, POU2F2, MYCN, CNIH3, GDNF, PLLP, TYRO3, RND2, EIF2B5, MYO10, SYN3, EVI5L, PPIB, ACSS1, RUNX1, PYGB, CDK4, PGC, VIM, ADAMTS17, DGKI, MAPT, CHST12, PPARGC1A, SGCA, KCNF1, LIFR, GAB1, WDR54, NTN1, HIF3A, NXPH1, FERMT1, NTRK3, LIMS2, PHYHIPL, RRM2, C19orf81, PCBP3, LARGE1, ARRB2, AK1, SOX13, KCNC3, EGFR, MTHFR, NOTCH1, ATP9B, TBC1D12, JADE1, DENND1A, PLB1, MCPH1, STAT4, ZNF675, ETS1, CD2BP2, POLR3GL, CSMD3, RETREG1, ZNF568, KAT2B, ARHGAP22, CIDEC, RALGDS, SIRT2, DNER, OPTC, DOCK6, SLC27A1, S100A6, TPRG1L, RTBDN, MADCAM1, CAMSAP2, MMP17, SNX5, SIRPA, B9D1, HAUS8, ALCAM, EPHB2, HUNK, FGFR3, ST6GAL1, GRIA2, TDRD7, KDM4B, TRUB2, KHDRBS3, HES1, TMEFF2, VXN, PSMG4, ACKR3, CRISPLD1, SLC22A23, TMX4, ERBB3, NKD1, TEAD1, BTBD9, ATRNL1, PFKFB3, SHC1, GPR162, ENO1, SRSF6, TRIM65, SERPINB9, PCM1, CRMP1, CRIP2, SLC29A3, MMP16, GATD1, NT5DC2, RGR, GBX2, HSPA1A, HSPB2, BRSK2, PCDH15, CCDC24, DSEL, GALNT13, ZBTB7A, C5orf15, TSPAN14, TIAM1, CLDN11, KDM4C, MYBBP1A, ERGIC1, AMOTL2, SYNDIG1, SMARCA2, GAS1, POMT2, CLVS1, LDLRAD4, GLUL, LPIN1, DNAJB12, ADCY2, VASN, COL18A1, MTHFD1L, HMGA1, ARHGEF26, IBTK, PCDH8, MTSS1, PCDH17, SKI, BCAR1, MRPL4, C14orf132, SLITRK1, CD44, FHAD1, BASP1, LIMD1, FAM184A, MICALL1, HES6, NRBF2, ATP2B2, LRMDA, OAT, HMGN1, MATR3, SPATA6, SOX4, SORL1, TUB, USP24, PRCP, TRIB1, SLC24A3, TTYH1, GNAZ, SPSB1, BOC, LRP1, HDAC5, EPAS1, LRP8, MORC2, CDH2, TCEA3, MYPN, MTAP, MOB3B, ANXA2, ATF3, SCARB2, RUNDC3A, KIZ, DKK3, AHNAK2, SF3B2, CHI3L2, SPTBN1, BCAN, LRRTM3, GGA3, KLF13, LBH, ZMYND8, HGF, PTDSS1, IDH2, HDGFL2, HSPB1, HECW1, TMEM150A, PRKG1, OPCML, RAD51B, ATAD2, TRPM8, FGD3, BEGAIN, UBE3D, TNFRSF21, EEPD1, CA10, CLEC11A, LMF1, SNTG1, EPB41L2, TTC7B, PPL, DIPK1C, TUBA1A, PTPRD, PLPPR1, MAPKAPK2, AOPEP, CDKN1A, VAC14, FOXJ1, MAGI1, CDC37, ARHGEF19, ANK2, PLEKHA7, IQCE, DMTN, RCAN1, SLC38A1, CDK6, PAQR4, ETS2, STUM, PTTG1IP, PEX16, MFHAS1, ZBTB43, MAD1L1, SSPN, PTGDR2, CDC42SE1, ACCSL, PHYHD1, ALDH1L1, CAPN2, SLC6A9, JPH4, CHST3, ADGRB1, NOP56, CSRNP1, PRKAR1A, OGFR, SLC3A2, USP2, RASL12, SLC1A2, GFAP, KCNIP2, TCEA2, FAM167A, BACE2, PGAP1, LTBP3, VGLL4, MRTFA, AGO2, ST3GAL5, BRWD1, ZFP36L1, PLEKHB1, WNT7B, SLC39A14, MPND, DGCR2, LRRTM1, ZFAND5, CACUL1, SLC16A9, PTCH1, CSF1, APC, IER5, PKNOX2, ZHX2, CFAP61, ZNF775, ZNF653, EPHX2, MEX3A, NLGN4X, PDLIM4, DENND2B, FLRT3, ITGBL1, ELMO1, ATP13A5, SPRED3, CYTH1, SELENON, RGS20, EML1, HOXB2, NLGN1, TIMM44, PHYHIP, CPEB4, PEDS1, NHLRC2, JAKMIP2, FUZ, MAPRE2, ACOT11, TMEM263, DHRS12, MSI2, LINGO3, DNAI2, UBE2S, KCNQ1, SDCCAG8, RXRA, LRRC4B, TLE2, C4orf51, SKIC8, MEST, ARL6IP6, PHF19, FIP1L1, PAX8, TIMP3, NYAP1, CROCC, ARMH3, ASCL1, F3, STOX2, CAMTA1, KIAA0232, NETO1, KCNH2, CCNG2, ADARB1, POLD4, SLC1A1, PNRC1, MBOAT7, MYT1, SH3PXD2B, DCAF15, LRP12, SMIM20, AFAP1L2, CNP, SIAH2, PSEN2, NCOR2, LITAF, NXPH3, SCARA3, MED12L, PTPRZ1, PXN, PTPRB, COL11A1, GALR1, AGAP1, SLC6A6, ZNF469, SEPTIN9, ENC1, ELOVL6, LRRN2, GRIK3, CLDND2, S100B, BHLHE40, ACER2, PXYLP1, PIP5KL1, PRKCE, SMOX, HSP90AA1, PNMA2, RIN2, NF2, MMP14, SHMT2, XKR6, SLC8A2
